Source: Rummagene, which extracts columns of genes from supplementary tables. Genes are given as human symbols even where the study used another organism, and not in the table's order.

Genes (6): C5 C6 C7 C2 C3 C4A
Column: sensors-16-02182.nxml--Monitoring_Points_1; sensors-16-02182.nxml--Point
Caption: results is better than the measure error analysis with a value of 0.32 mm. **Table 7**  Detailed analysis between regression analysis and measure error (mm)C1C2C3C4C5C6C7C8

Paper: PMC5191161
